Paper: PMC12502458
Source: Rummagene, which extracts columns of genes from supplementary tables. Genes are given as human symbols even where the study used another organism, and not in the table's order.

Column: EJHF-27-1764-s001.docx-1-Protein; EJHF-27-1764-s001.docx-3-Protein; EJHF-27-1764-s001.docx-6-
Genes (73): ALCAM, ANPEP, AXL, AZU1, CASP3, CCL15, CCL16, CCL2, CCL22, CCL24, CD163, CD93, CDH5, CHI3L1, CHIT1, CNTN1, COL1A1, CPA1, CPB1, CSTB, CTSD, CTSZ, CXCL16, DLK1, EGFR, EPHB4, FABP4, FAS, GDF15, GRN, HSPG2, ICAM2, IGFBP1, IGFBP7, IL17RA, IL1R1, IL1R2, IL6R, ITGB2, KLK6, LTBR, MB, MEPE, MMP2, MMP3, MMP9, MPO, PCSK9, PECAM1, PGLYRP1, PI3, PLAUR, PON3, PRTN3, RARRES2, RETN, SCGB3A2, SELE, SELP, SFTPD, SPON1, SPP1, TFF3, TFPI, TIMP4, TNFRSF10C, TNFRSF11B, TNFRSF14, TNFRSF1A, TNFRSF1B, TNFSF13B, TREML2, TRRAP

Column: EJHF-27-1764-s001.docx-7-Unnamed_0
Genes (14): AZU1, CCL15, CHI3L1, CTSD, EGFR, FABP4, GDF15, IGFBP1, IGFBP7, MPO, PI3, PON3, SFTPD, TNFRSF1A
